Source: Rummagene, which extracts columns of genes from supplementary tables. Genes are given as human symbols even where the study used another organism, and not in the table's order.

Genes (11): SRF, CNN1, MYOCD, SMTN, LMOD1, GAPDH, TAGLN, MYH11, ACTA2, ELN, MRTFA
Column: v1.xml--Gene_Symbol

Paper: PMC11458153
